Paper: PMC12618075
Gene lists read by software from the paper's tables and supplementary files (Rummagene). Names were converted to human gene symbols, whatever the organism studied; row order is not kept.

Column: jci-135-189074-s143.pdf-4-Unnamed_2
Genes (25): LEF1, SELL, ICOSLG, CD80, CD4, CR2, CCR7, HNF1A, CXCR5, IL7R, CXCR3, BCL2, IKZF2, MME, FOXP3, CD8A, CCR5, CD27, CD274, CD19, CTLA4, CD69, ICOS, CD86, CD28

Column: jci-135-189074-s145.xlsx-Main_figure_3-Unnamed_0
Genes (15): RARRES2, CFD, SV2C, IGFBP5, TXNDC12, IL13, GALP, DPT, POM121, DEFB115, CCL14, RCN2, SLPI, CD55, OS9

Column: jci-135-189074-s145.xlsx-Main_Figure_4-Panel_B
Genes (84): IGLL5, KRTCAP2, CCR2, YBX3, TBX21, CD274, SEC11C, HLA-A, TCL1A, HLA-DRB1, PPP1R15A, MS4A1, ANKRD44, PRDM14, DUSP2, ZBTB20, XBP1, IRF4, GHRHR, DDX17, CD27, CCR3, IER2, COL19A1, TXNIP, LGALS1, BTK, CCR5, FCER2, FOS, MS4A12, JCHAIN, SMG1, EGR1, IL4R, CD79A, ITGAX, CCR7, FKBP11, TXNDC5, NR4A1, ICOSLG, PRDM11, UTRN, S100A4, COTL1, TMEM131L, RNPC3, AFF3, CRIP1, HLA-E, MS4A13, CD83, PRDM15, AIM2, PRDM1, PAPOLA, PDCD1LG2, ITM2C, HLA-B, BACH2, H1-10, ANXA2, TNFRSF13B, NR4A2, CD37, MS4A15, PLPP5, NGFR, MZB1, BTLA, CXCR4, GH1, CCR1, PDIA4, MS4A14, PRDM12, BTG2, HLA-C, CCR4, BCL2A1, SRGN, PRDM13, CD19

Column: jci-135-189074-s145.xlsx-Supplementary_Figure_4-Unnamed_1
Genes (33): FGFR3, FCGR3A, IFNL3, MIA, EFNB2, IFNL2, SERPINE1, IGFBP7, LECT2, PGA4, CCL17, COL10A1, PTHLH, BTC, FCGR2A, CFD, CST8, DRAXIN, CCL7, CCL18, IFNL1, CNPY3, MANF, CCL5, PGA3, GNLY, FGF1, SPINK9, SERPINA3, TAFA2, IGFBP5, IGLL5, SLPI
